Source: Rummagene, which extracts columns of genes from supplementary tables. Genes are given as human symbols even where the study used another organism, and not in the table's order.

Genes (120): ABCG1, ABHD4, ACTC1, ADIPOQ, ALDH7A1, ARRB2, ATP6V1E2, BIRC6, BNIP3L, BRCA1, BTBD10, C8B, CALCR, CALR, CAND1, CASP1, CASZ1, CBR3, CCKAR, CCNG2, CCT6A, CHMP1A, CLOCK, CNOT8, CPNE1, DCHS1, DYNLT3, EED, ENPP2, FSCB, FZD1, GAL, IQGAP1, ITM2A, KEAP1, KIF14, KLF3, KLF9, KLHL21, LST1, MAP3K10, MED12, MIS12, MMP12, MNS1, MT3, MYD88, MYOD1, MZB1, NAIP, NBN, NCK1, NF2, NLRP12, NOTCH4, NPM1, NPPB, NR1I3, NRTN, OGN, PALM, PCDHB2, PDE4D, PEA15, PFN2, PLCB4, PLCE1, PLK1, PRDX2, PRKDC, PSG3, PTGER2, PTP4A1, PTPRM, RAB11A, RAB14, RAC1, RBM38, RDH8, RGPD2, RGS4, ROGDI, RSAD2, RTP3, S100A8, S100A9, S1PR2, SEL1L, SERPINF1, SESN2, SETD7, SFRP1, SHANK1, SLC12A2, SLC37A1, SMURF1, SNCG, SPATA22, SPHK1, SPOCK1, SPTAN1, SRMS, SSH1, STAT6, STIM1, TAF9B, TAOK1, TBX1, TCF21, TERF1, THPO, TRAF6, TRIM5, VIL1, WDR1, WDR77, WNK1, WNK3, WNT1, WNT4
Column: bt-30-1-98-supple2.xlsx-GO_BP-Unnamed_915

Genes (120): ABCC8, ABHD5, ACVR2B, ADAM23, ARHGEF4, ARRDC3, ATAD2B, ATP2A2, ATP5F1A, ATP5PF, BLOC1S4, BMP4, BMP5, BRAF, BUB1B, C1RL, C3AR1, CALM1, CASP3, CBS, CCN3, CDC16, CDC34, CHRD, CHST3, CLIC6, CTDSPL2, CTR9, DDX18, ERBIN, EXO1, EZR, FBXO30, FGFBP1, FZD4, GJA10, GJC2, GLTP, GPR68, HERC5, HMGA2, IL33, INPP5K, ITFG2, KIF20B, MAP3K11, MAP3K13, MARCO, MATN4, MCCC2, MCU, MIEN1, MNAT1, MTF1, MUL1, MYF5, MYOG, NCAM1, NCF2, NDUFA1, NGF, NME8, NPPA, NR1H4, NSD3, NTF3, NUP58, OGG1, OXT, PALB2, PCDHAC2, PDPK1, PEX5L, PHOX2B, PLAA, PLCL1, PMAIP1, PRKN, PSG4, PSMD10, PTGER4, PTPRO, RAC2, RHEB, RPL23, RPL7, S100A10, S100A9, SEL1L, SEMA3B, SEMA5B, SLC12A3, SLX1B, SMAD6, SNTA1, SOCS2, SORD, SPTB, SRC, SRF, STRA6, SUPT7L, TAF1, TBC1D3, TBL1X, TEK, TESK1, THY1, TLCD3B, TMBIM6, TMED5, TMEM250, UBE2D1, UBE2D4, UQCC3, VPS72, WNT10B, ZCCHC3, ZCCHC8, ZFP36L2
Column: bt-30-1-98-supple2.xlsx-GO_BP-Unnamed_916

Genes (120): ACOX1, AK3, AP3D1, APH1A, APH1B, APOL1, ARHGEF3, ATF1, ATP5IF1, ATP6AP1, BFSP1, BRCA1, BRCA2, CD19, CD3E, CENPM, CORO1B, COX19, CREG1, CUL7, EIF2B4, ESPN, FZD3, GAL3ST2, GGH, GPRC5B, IMPACT, KDM4A, KLF10, KLF5, LIPG, MAG, MAGEF1, MAP3K19, MARVELD3, MLLT1, MLX, MMP28, MNT, MUC1, MYF6, MYOZ2, NAA38, NAPA, NCF1, NCF2, NCF4, NCOA1, NDUFA2, NDUFAF5, NIN, NKX3-1, NPPA, NPPB, NPR1, NR1D2, NTRK2, OCRL, OPA1, OPRM1, OTUD6B, OXTR, PCDHAC1, PDE2A, PDE8A, PDZD11, PGAM1, PIGL, PKN1, PLCG1, POFUT3, POU3F1, PRKG1, PSMD11, PTGFR, PTPRS, RAB6B, RAP1A, RBM4B, RBX1, RETN, RIT2, RNPC3, RPL7A, S100A10, SAFB2, SEC16A, SEMA5A, SFRP2, SIPA1L2, SLC12A4, SLC12A6, SLC25A32, SOHLH2, SOX9, SPG7, SPTBN1, SRPK2, STX1A, SUCLG2, SURF1, TBC1D3H, TBX5, TCTN1, TERF1, TERT, TF, TLR7, TLR9, TRADD, TRIM11, TSC1, UBE2D2, USP44, USP8, VLDLR, XBP1, XRN1, ZPR1, ZSWIM4
Column: bt-30-1-98-supple2.xlsx-GO_BP-Unnamed_917

Genes (115): ACTR10, ARHGAP20, ASIP, ATM, ATP5IF1, ATP5MC1, ATP6V1D, ATXN7, BCL3, BMP6, BMP7, C1QBP, CAB39, CALR, CASP3, CD320, CD3G, CD4, CD68, CDC42, CDH1, CDK1, CENPO, CFLAR, CHMP5, DERL2, DERL3, DYRK3, EIF2B3, ERAP2, FCN3, HESX1, IL21, IQGAP1, KCNK10, LBH, MAGEA3, MAPK1, MFN2, MMP8, MUSK, MYOD1, NABP2, NAE1, NAP1L1, NDN, NDNF, NDUFA3, NOD2, NPPC, NPY2R, NQO2, NSDHL, NTRK3, NUB1, NUSAP1, OPA1, OSM, P2RX1, PCDHA13, PCGF6, PCNA, PDCL, PGM1, PIGB, PLA2G7, PLCD4, PML, POU1F1, PPM1A, PRC1, PSG5, PSMD12, PTCD2, PTH, PTPRZ1, RAPGEF2, RGN, RIPK1, ROBO4, RPL8, SAG, SCEL, SFRP4, SHC3, SLC15A3, SLC16A1, SLC25A2, SOCS6, SPARC, SPINK1, SPTBN2, SRP9, STAT3, STRADB, STX3, SUCLG1, TAS1R3, TBX1, TBX6, TERF2, TFAP2A, TFDP1, TP53INP1, TRMT1, TSC2, U2AF1, UBE2D3, VAMP2, WEE1, WNT3A, XPO1, ZC3H12A, ZFP36L1, ZMIZ1
Column: bt-30-1-98-supple2.xlsx-GO_BP-Unnamed_918

Genes (114): ABCB4, ACOT1, ACVR2A, AMN, ARNT2, ASH2L, ATM, ATP6V0D1, ATR, BAD, BANP, BCL6, BMP15, BMP7, BMPR1A, BPIFA1, C18orf32, C5, C8G, CCL2, CCNA2, CCNE2, CLEC6A, CNOT6, DBF4B, DDX39B, DSCC1, ECSCR, EIF2A, EIF2AK4, EIF2B2, ERGIC3, EXOSC3, FAT4, GAL3ST1, GHRL, GSAP, HAVCR2, INHBE, IRAK4, ITM2C, KALRN, KAT2B, KLF4, LARS1, MAL, MAPK12, MAPK3, MMP9, MYB, MYOG, NAP1L2, NDUFA5, NEUROD2, NEUROD4, NODAL, NPR1, NPY5R, NRP2, NUP153, OR1A1, OVOL1, P2RX3, P2RX7, PC, PCDHA12, PF4, PIAS1, PLCG2, PLXNA3, POU3F2, PREX1, PRKCQ, PSG6, PSMD13, PTGS2, RAP1B, RIMS2, RIPOR1, ROCK2, ROR2, RPL9, RWDD1, SCX, SLC34A1, SRC, SRI, STAT1, STK4, STX4, SUCLA2, SUFU, SYNPO2L, SYVN1, TAS2R3, TBXA2R, TCEA2, TDG, TERT, TESK1, TF, TFAP2B, TFDP2, THUMPD1, TLR1, TLR8, TNFSF14, TREM2, TRIM14, TRIM21, UBA52, USP42, WNT3, YWHAB
Column: bt-30-1-98-supple2.xlsx-GO_BP-Unnamed_919

Genes (113): ACOT6, ACVR1, ADAMTS12, AJAP1, AKIRIN1, ALKBH1, ARHGAP21, ATF1, ATP5F1D, AURKA, BLMH, BMPR2, BRCA1, C5AR1, CAPN2, CAV1, CCL3, CCNA1, CD4, CDC73, CDH1, CDK5R1, CDKL3, CHD7, DDIT4, DDR2, DEK, DNAJA3, EIF2B5, ELMO1, ELOC, FZD3, H2BC21, HAUS7, IMMP2L, MAPT, MASTL, MNAT1, MRNIP, MTA3, MYBL1, NBL1, NDUFA6, NECTIN1, NEDD8, NFATC3, NOS1, NPR2, NR1I3, NRP1, NSF, NSG2, OPHN1, OR1D5, P2RX4, P2RY6, P4HB, PCBD1, PCDHA11, PDE3A, PDGFD, PDZD7, PECAM1, PFDN5, PLIN5, PLP1, POU2F1, PRKCZ, PSG7, PSME1, PTCH1, RAB14, RAP2B, RPL10, SAV1, SBF1, SCARB1, SERPINA1, SLC11A1, SLC38A2, SLC39A13, SMARCA4, SNX25, SPG21, SRSF6, STAC, STAT3, STRADA, STXBP1, SYTL4, TAOK2, TAS2R4, TBPL1, TEAD2, TESC, TFAP2B, TFAP4, TFR2, TGFB1, TLR2, TLR9, TMBIM6, TMED7, TNFSF10, UBB, UBE2N, UIMC1, ULK2, WNT5A, YWHAZ, ZEB1, ZFP36L1, ZNRF3
Column: bt-30-1-98-supple2.xlsx-GO_BP-Unnamed_920

Genes (117): ABRAXAS1, ADAM9, ALDH1A2, ALKBH1, ARID5B, ATOX1, AURKC, BLID, BMP8B, BTK, CALM2, CASP3, CCL7, CCNA2, CCNB1, CD1D, CD2, CD8A, CDK12, CDK16, CDK5R1, CITED1, CORO7, CTDSP1, DYNC2LI1, EIF2B4, ERAP1, FIS1, FMN2, FZD1, GDF5, GRHL2, GSTO1, HAP1, KCNK9, KDM2B, KIF27, KMT2E, MAEL, MAPK7, MCTP1, MFHAS1, MICALL2, MOS, MYBL2, NAP1L1, NCK1, NDUFA7, NFATC4, NLGN3, NOTCH1, NOX4, NPY5R, NR1H4, NR2F2, NR4A2, NTF3, OASL, OPRK1, OR1E1, OSGEP, P2RX5, PA2G4, PCCA, PCDHA10, PCOLCE, PDCD1, PDE3B, PDGFRA, PHB1, PHF23, PIH1D1, PJA1, PLA2G6, PMCH, PSME2, PSMF1, PTEN, PTK2, PUS7, RARA, RIC1, RNF6, RPL11, RPL23, SDK2, SEMA3E, SERPINA4, SERPINB3, SETDB1, SLC11A2, SMARCB1, SNAI2, SOCS2, SOX17, SREBF1, SRF, STARD9, STAT3, STC1, STIM1, STRA6, STXBP2, TAS2R16, TCF4, TECR, TFAP2A, TFAP4, TGFA, TGFB2, THBS1, TLR3, TULP3, UBC, UBE2V1, WNT7A, ZFP36
Column: bt-30-1-98-supple2.xlsx-GO_BP-Unnamed_921

Genes (117): AACS, AIM2, ALDH1A2, ARHGAP23, ASS1, ATP2B4, BAG6, BBS4, BMPR1A, BRAF, BST1, C6, CACNA1H, CAPRIN2, CARMIL1, CAT, CCL11, CCNB2, CDK5R1, CFLAR, CHMP3, CLMN, CRBN, DCUN1D1, DDO, EIF2B3, FBXO31, FZD4, GREB1L, H4C9, HDAC9, HECW2, HMCN1, HNF1A, INPP5K, KIDINS220, LIPK, LYAR, MAPK13, MAPKAPK2, MAX, MFHAS1, MIER2, MINDY4, MPDU1, MRE11, MYC, MYOCD, NAP1L2, NDUFA8, NEDD4, NEK2, NFE2L1, NOTCH2, NR1D2, NR2F2, NRGN, NT5E, NTSR1, OPRL1, P2RX7, PAM16, PARP9, PCCB, PCDHA8, PDCD2, PDCD5, PDE4B, PER2, PHOX2B, PID1, PLEKHN1, PNOC, POM121, POU3F4, PRDX2, PRKDC, PSG9, PTCH1, PTTG1IP, RBP4, RHBDF1, RIC3, RIPK2, ROBO1, RPL12, RRM2B, SCARB2, SERPINB4, SERPINB6, SERPINE2, SERPINF1, SLA2, SLC22A17, SMDT1, SOCS1, SOCS3, SPINK9, SRCIN1, SREBF2, STIM1, STK3, STXBP3, SUMO1, TAS2R1, TFAP2B, TFDP1, TFDP3, TGFB1, TGFBI, THRSP, TLR4, TMCO1, UBE2D1, UFM1, WNT7B, ZFP36L2
Column: bt-30-1-98-supple2.xlsx-GO_BP-Unnamed_922

Genes (115): ABCC8, ACOX1, ACP4, ACTG1, ACTN3, ALDH1A2, ALKBH1, ALS2, ATF4, ATP6V0C, AXIN2, BCL2, BMPR2, BRAF, BST2, C9, CCDC88C, CCKAR, CCL1, CCL13, CCND2, CCNE2, CDC25C, CDK17, CENPO, CHST11, CYCS, CYP4F12, DLL4, DMRT3, EFL1, EIF2B2, ESRP2, FADD, FAR1, FBXO31, FGF23, FOXH1, FXR2, G0S2, GPR55, HNF1B, HOMER1, HYAL3, IFT25, ITGB1BP1, KLRF1, LIPK, LIPN, LPAR2, LTBP4, MAP2K1, MARCO, MAZ, MMRN2, MSX1, MYCN, NDUFA9, NEDD9, NELL2, NFE2L2, NHP2, NPM1, NR4A2, NSF, NUCB1, OPRM1, OR1E2, P2RY1, PCDHA7, PDE4D, PDGFRB, PEPD, PHIP, PKDCC, PLCE1, POU3F3, PPP1R9A, PRKG1, PSG11, PTEN, RHOJ, RO60, ROBO2, RPL13, RPTOR, SEMA5A, SERPINB9, SLC25A31, SLC25A37, SOX17, STK26, STK4, STYX, SUPT6H, TAS2R9, TFAP2C, TFAP4, TFDP2, TFPI, TGFB2, TGFBR1, THY1, TMEM59, TRAK2, TRIM25, TWIST1, UBE2D2, USP48, VPS36, WDR73, XK, YBX3, ZDHHC13, ZNF536
Column: bt-30-1-98-supple2.xlsx-GO_BP-Unnamed_923

Genes (115): ADGRB3, ATG10, ATOH1, ATP2B4, ATP5MF, BICD1, BRCA2, BRCC3, BTRC, CALM3, CCL2, CCR2, CD19, CD3E, CDK5R1, CFAP69, CGN, COP1, COQ6, CSDE1, DOCK10, EIF2AK4, EIF2B5, FEZF2, FMNL1, FZD7, GPR37L1, GYG2, HDAC4, INTS8, LDB1, LIPN, MAEL, MAGEL2, MAP2K2, MAP3K20, MAP7D3, MAPK1, MBD4, MT3, MYD88, NBL1, NDUFA10, NEO1, NFKB1, NHERF1, NOX4, NPY5R, NR4A3, NTF3, NUMA1, NUP153, OR8U8, OSM, PAK1, PAQR8, PCDHA6, PDE2A, PDE4B, PDE8A, PDZD7, PGA5, PICK1, PIK3R2, PIM3, PMP22, POLDIP3, POU4F1, PTGIR, PTGIS, RAB3A, RELA, RIPK1, ROCK1, RPL15, RSAD2, RTBDN, RXFP3, SERPINE2, SERPING1, SFTPB, SLC24A1, SMO, SNAI2, SNCA, SPAG9, SPHK2, SPTLC2, STAT2, STK11, SUFU, SUPT6H, SURF1, SUV39H1, TAOK1, TAS2R8, TCF3, TFAP4, TFPI, TGFA, TGFB2, TGFB3, TGFBR2, TMSB4X, TNFRSF11A, TOMM7, TRAF7, TREM2, TRIM33, UBE2D3, UFD1, VPS25, VRK3, XCL2, ZNF593
Column: bt-30-1-98-supple2.xlsx-GO_BP-Unnamed_924

Genes (110): ABCC8, ABHD6, ADAM15, ADIPOQ, AKIRIN2, AKT1S1, ALDH8A1, AMDHD2, APLN, ATAT1, ATP1A1, ATP2B4, ATP6V1D, ATP6V1H, AURKA, BNIP3, BST2, BTG2, CASP3, CBLL1, CCL21, CCL3, CCNA2, CCNB1, CCND3, CD34, CD83, CDK18, CELF4, CENPU, CEP126, CHAC2, CHMP5, CPSF3, CSNK1G1, DUOXA1, FRAS1, GNL3L, GPR55, GTPBP1, H4C1, IKBKG, ITCH, KRTAP24-1, LZTS3, MAP2K6, MAPK3, MBD2, MCF2, MED10, MT-CO2, MYF5, NCK1, NDUFAB1, NDUFAF2, NELFE, NELL1, NFKBIA, NLRP12, NMD3, NOA1, NR2F1, NTF3, NTRK1, OGDH, OR1G1, OR8U9, OSMR, P2RX3, PAFAH2, PCDHA5, PGA3, PGC, PIN1, POLR2D, POU4F2, PRKACA, PTN, PTPN1, RAB13, RBX1, REG3A, RELB, RORB, RPL17, SCARA3, SERPINB10, SMARCB1, SPHK1, SST, SYDE1, SYK, SYNJ1, TAS2R7, TBC1D7, TCF7L2, TGFB1, TGFBR1, TGFBR3, THBS1, TLR5, TMEM59, TNFRSF10B, TRPC1, TYMS, UBE2G2, UNG, VAMP2, YWHAH, ZFP91
Column: bt-30-1-98-supple2.xlsx-GO_BP-Unnamed_925

Genes (113): ACTB, ADAM17, AKAP6, ATOH1, BAG5, BCL2L12, BCR, BYSL, CAMK2N2, CAPRIN2, CCDC88A, CCL24, CCL3L1, CCND3, CCNE1, CD4, CDC42, CDKL5, CEP290, CFAP410, CHST11, DCUN1D5, DENND1A, DLL4, DNAJC3, EIF1AD, ENTPD5, FAM3B, GMIP, GPR143, HCN3, HEATR1, HMCN1, HMGA2, HMGN5, IL33R, IPO4, IST1, KLF4, KRTAP27-1, LARS1, MAP2K7, MCL1, MST1, MTF1, MXRA8, MYF6, NCK2, NDUFA13, NDUFB1, NEFL, NEUROD1, NFKBIL1, NR1H2, NR2F2, NTRK1, NTRK2, OAT, OLR1, OR9G9, P2RX4, P4HA2, PAWR, PCDHA4, PCK1, PDE4D, PDK2, PFKFB1, PGA4, PGK1, PIGR, PKD2, PLA2G2F, POLR2G, PPARD, PRPF40A, PRR5L, PTGS2, RAC1, RIMBP3, RNF103, RPL18, S1PR2, SART1, SEMA6D, SLC25A18, SOAT1, SPIRE1, SQSTM1, STAC, SYK, SYNJ2, TAF1, TAS2R13, TGFB2, TH, THBS2, THY1, TIMELESS, TNFRSF10A, TNFRSF14, TRAPPC2L, TRPC3, TRPV2, TSPAN6, UBB, UBE2L3, USP29, VAMP7, WAC, YBX3, ZEB1, ZPR1
Column: bt-30-1-98-supple2.xlsx-GO_BP-Unnamed_926

Genes (113): ACVR1B, ARHGEF10L, ARMC6, ATG5, ATP5F1A, ATP5F1E, BAG3, BBS10, BCL3, BLVRA, C1QA, CALCOCO1, CBX4, CCL4, CCNF, CD247, CDK2AP1, CNGB3, CUL7, CX3CL1, DACT1, DDRGK1, DDX27, DOCK5, EIF2AK2, EIF2S2, FAM13B, FBXW9, FUZ, GBA3, H4C4, IL18R1, KLF4, KLF5, KYNU, LHX9, LRTM1, MCM2, MST1R, MUC1, MYH9, NDUFB2, NELL1, NEUROD1, NF1, NFRKB, NOLC1, NTRK2, NTRK3, OAS2, OR3A3, P2RX5, PAFAH1B1, PAGR1, PALS1, PAX2, PCDHA3, PCK2, PCM1, PDGFB, PDK4, PFKFB2, PHEX, PIK3C2A, PKHD1, PLA2G6, POU4F1, POU4F3, PPP1R3F, PRLR, RAC2, RIPK2, RPL18A, SERPINE1, SGPL1, SLC22A16, SOD1, SOX9, SPHK1, STX5, SYAP1, SYK, SYT15, TADA2A, TAF7, TAS2R10, TBXT, TCF12, TENM3, TERF2IP, TFDP2, TGFBR1, TGM2, THOC1, THY1, TIMP1, TRIM46, TRPC4, TSPO, UBP1, UFD1, UMODL1, UQCC2, USP37, USP7, VAV1, VPS29, VPS9D1, XPR1, YTHDF2, ZFP36L1, ZGPAT, ZNF135
Column: bt-30-1-98-supple2.xlsx-GO_BP-Unnamed_927

Genes (114): ADIPOQ, AFAP1L2, API5, ASXL2, ATP1A2, ATP5MC2, ATP6V0A4, BAG2, CABS1, CBFA2T2, CCL5, CCNB1, CCND3, CCNE1, CD36, CD6, CDC73, CDH1, CDK1, DACT1, DDX56, DNAJC3, DOK4, ENPP1, EPB41L5, ETAA1, FABP9, FADD, FANCM, FGF18, FZR1, GEMIN7, GNG2, H4C6, HHIP, HS2ST1, IFT52, IWS1, KLF10, KLF5, KLHL25, LARGE1, LHX3, MAP4K4, MDK, MT3, MYB, NCKIPSD, NDUFAF2, NDUFB3, NEFL, NEUROD2, NFX1, NR4A3, NTRK3, OAZ1, OPHN1, P2RX7, PAX6, PCDHA2, PDE4B, PDGFRA, PFN2, PIK3C3, PLA2G5, PLOD3, POU4F2, PRNP, PTH, PYM1, RAB7A, RAC3, REG4, RNASE2, RNF135, ROR1, RPL19, RPS19, SAPCD2, SDC4, SERPINA1, SERPINB2, SLC25A2, SLC6A20, SLC8B1, SMPD1, SOD2, SOX14, SP1, STAR, STOX2, STXBP1, SYT1, TAF1, TAF9, TAOK2, TAS2R14, TCF15, TCL1A, TGFB1, TGM1, THBS1, TIAM1, TIMP2, TNF, TRIB3, TRPC5, UMOD, UQCRC2, VAV2, YARS2, ZFHX3, ZMYM2, ZPR1
Column: bt-30-1-98-supple2.xlsx-GO_BP-Unnamed_928

Genes (114): ACTN3, ACVR1, ADGRV1, ANKIB1, ATP1A1, ATP6V1G1, ATRX, BAK1, BCL10, BST1, C1QBP, CASP8, CCL7, CCPG1, CD27, CEP290, DCLK1, DDR1, DERA, EIF2B4, FABP12, FGF17, GPAM, GZF1, H4C12, HEBP1, HES2, HMBOX1, HP1BP3, IL23A, IRS4, KDM6A, KL, LGR5, LRRC8A, MAP3K7, MDM2, MICALL2, MOB2, MRPL45, MTCP1, MYBL1, MYO1C, NDUFB4, NEUROG1, NFE2L1, NONO, OAZ1, OAZ2, P2RX4, P2RY1, PAK2, PCDHA1, PCGF5, PCYOX1L, PDCD2, PDGFRB, PDPK1, PGF, PI3, PIK3CD, PKDCC, PLAT, PLOD3, PPBP, PPP2R5B, PRDM9, PRKAG2, PTGS2, PTPN6, RAP1A, RDH8, RIOK3, RNASE3, ROR2, RPH3AL, RPL21, RYK, SDC3, SDCBP, SEMA6D, SGSH, SH3BP5, SH3GLB1, SLC4A11, SNCA, SOX4, SP100, SP6, STAT1, STBD1, SYT4, TAF5, TAL1, TAOK3, TARBP2, TCF20, TEX15, TGIF1, THBS1, THBS2, TIAM1, TIMP3, TNFAIP3, TRMU, TRPC6, TSLP, UMODL1, VAPB, VCAM1, VCP, WDR11, WNT4, ZEB2
Column: bt-30-1-98-supple2.xlsx-GO_BP-Unnamed_929

Genes (113): ABHD17B, ACBD6, APIP, ARHGAP28, ARL6, ATP1A3, ATP5IF1, ATP6V0E1, ATP6V1H, BOK, C1QB, CCL8, CCNG1, CD38, CEP72, CHMP6, CPNE1, CRLF3, CXCL12, CYRIB, DAZ3, DDR2, DTNBP1, EDEM1, EIF2B3, EZR, FASTKD4, FGF16, FOXH1, H4C11, IL18RAP, KIAA0319, LRP8, LUC7L, MAPK8IP1, MARK4, MDM4, METTL3, MUSK, MYBL2, MYO6, NDUFB5, NEURL1, NEUROD1, NF1, NHERF1, NLGN3, NLK, NLRC5, NOLC1, NOM1, NOS2, NTSR1, OAZ2, ODC1, OGT, P2RY1, P2RY6, PAK3, PAX7, PDE11A, PDE4D, PGK1, PHF10, PIAS1, PIK3CG, PLAU, POU5F1, PRKN, PRNP, PROC, PTPN1, PTPN11, RAB23, RAP1GAP, RNASE6, RPL22, S100B, SCRT2, SEC22B, SELENBP1, SERPINA4, SERPINA7, SGTA, SHH, SLC35F2, SOD1, SPARC, SPG11, STC1, SUPT6H, SYMPK, SYT5, SYVN1, TAF7, TALDO1, TBX1, TCF21, THBS3, THRA, TIMP2, TIMP4, TLR2, TLR4, TMEM106B, TOLLIP, TRIM46, TRIR, TRPM2, VASP, WNT10A, XPO1, ZBTB7A
Column: bt-30-1-98-supple2.xlsx-GO_BP-Unnamed_930

Genes (110): ACBD3, ADIPOQ, ARHGEF4, ATP2B4, BCL6, BLVRB, BRINP2, C1QC, CASP9, CCL11, CCNB1, CCNG2, CD101, CDA, CILP, CRTAM, CRYL1, CXCR4, DAZ2, DDA1, DHX29, EIF2B2, ELMO2, FAM161A, FBXW7, FZR1, GDF5, GEMIN6, GHRL, GRHL3, H4C3, HSPA13, IL36R, IP6K2, IQGAP1, KLF13, LHX3, LRIG2, MAGED1, MBD2, MCPH1, MECP2, MLX, MYC, MYOD1, NALF1, NDRG2, NDUFB6, NEURL4, NEUROD2, NF2, NFE2L2, NOG, NOTCH1, NPEPPS, NR2E1, NR4A3, NSUN5, NUMA1, OMD, P2RY6, P4HB, PAF1, PARD3, PAX2, PBX1, PDE3A, PDK2, PDZK1, PGK2, PIAS1, PKM, PLA2G4C, PLAUR, PLXNA4, POMC, PPARG, PRLH, PRSS2, PTPN2, RAB11B, RAB6C, RAP2A, RPL23A, SARNP, SERPINB5, SERPING1, SETSIP, SLC25A14, SLC44A4, SOCS3, SOX2, SPP1, SRC, SURF4, TACR2, TAF9, TCF7, THBS4, THRB, TIFAB, TLR4, TNF, TRAPPC12, TRPM4, VAV2, VPS26A, VPS35, VTN, YWHAB
Column: bt-30-1-98-supple2.xlsx-GO_BP-Unnamed_931

Genes (114): ALDH8A1, ARHGEF3, ARK2C, ATOH8, ATP12A, ATP6V1E2, AXIN1, AZGP1, BIRC6, BOC, BST2, C1R, CACNA2D2, CASP8, CAV1, CCL13, CCN3, CCNH, CD27, CD28, CD84, CDON, CEACAM1, CH25H, COL18A1, COXFA4L3, CPSF7, CRLF1, CUL4B, DEFB104B, EIF2B5, ELOVL4, ENAH, ENPP3, FIGNL1, GADD45B, GAL, GCM2, GDF15, GFM2, GID4, GTPBP1, H4C8, HES2, KLF10, KLHL24, KNL1, MAGI2, MED1, MEF2A, MLXIPL, MYCN, MYOG, NCOA5, NDUFB7, NECAB2, NEUROG1, NFATC1, NRP1, OGN, OPHN1, PAX3, PCYOX1, PDK3, PEBP1, PHB1, PKP1, PLPPR2, POLD4, PPME1, PPP1R11, PPP3CA, PREX2, PROS1, PRSS3, PTPRC, RARA, RBM22, RNASEL, RPL24, RUVBL1, SEMA3B, SERPINB6, SHH, SLC15A5, SLITRK6, SMC6, SOX4, SPOCK2, SPTA1, SRI, SSH1, SYT17, TAF10, TAF7, TAOK3, TBX2, TEAD1, THY1, TMSB4X, TNF, TP53, UBASH3A, UCN2, VDR, VPS4B, WAS, WASF1, WNT3A, WWOX, YWHAE, ZDHHC9, ZEB1, ZNF703
Column: bt-30-1-98-supple2.xlsx-GO_BP-Unnamed_932

Genes (112): ACO1, APOBEC3G, ASXL3, ATP5F1A, ATP6V1E2, AXIN2, BAG3, BAG5, BAX, BCAR3, BFSP2, BRSK2, BTK, C1QBP, CCL14, CCNB1IP1, CENPU, CERK, CFLAR, CNNM2, CUL4A, EFHD1, ENTPD5, EPB41L4A, FIG4, FOXP3, GOLGA7, H4C2, HERC1, IARS2, IL36G, IRS2, ITGB1BP1, LCMT2, LYRM7, MAP4K4, MBTPS2, MEF2C, METRN, METTL3, MFHAS1, MYADM, MYF5, MYLK, NAA60, NDFIP2, NDUFB8, NFATC2, NFATC4, NPPA, NSMAF, OPA1, OPRD1, PAFAH1B1, PARP11, PARVA, PAX6, PDCL3, PDK4, PDPK1, PIK3CA, PLA2G1B, PLG, PLOD3, PLPP1, PPP1R12A, PRKAG2, PRKN, PRTN3, RAB8B, RARB, RDH11, RHCG, RPL26, RRN3, SCT, SEPSECS, SERPINE2, SERPINF1, SFXN1, SLX4, SMURF2, SOX9, SRC, SREBF2, STK11, TAF12, TBX5, TCN1, TEAD4, TESK1, TIE1, TNF, TNFAIP3, TOLLIP, TP53BP1, TP53BP2, TRIB3, TRIM41, TSPOAP1, TWIST1, UBASH3B, USP17L3, VAMP1, VEGFA, VNN1, WEE2, WIPF1, WNT3A, YWHAG, ZC3H12A, ZNF444
Column: bt-30-1-98-supple2.xlsx-GO_BP-Unnamed_933

Genes (115): ADIPOR1, AGBL5, ALX1, ANGPT4, ARHGEF6, ATF1, ATP1A4, ATP6V0D1, AZU1, BAG2, BRCA1, BTC, C18orf32, C1S, CBL, CCL15, CCL3, CD80, CDC50A, CUL3, ENPP1, ERI3, FAM20B, FBXW4, FEV, FUZ, FZD1, GPHRB, GPR37L1, GPR55, GPRC5B, H4C5, HDAC3, HEG1, INPP5K, ITGB1BP1, JAGN1, KAT6A, KCNK4, LAT2, LGMN, LMF1, LST1, MAP3K13, MAP3K7, MED31, MEF2D, MYF6, MYOC, NCK2, NDUFB9, NFATC3, NFE2L2, NKX2-1, NLE1, NLRC4, NPY2R, OPRD1, OPRK1, OTC, PAF1, PARVG, PAWR, PGLYRP1, PHOX2B, PIAS2, PIK3CB, PLA2G2A, PLA2G3, PLEK, PLPP3, POMK, PPARA, PPP1R1B, PPP1R3E, PPP3CB, PRSS2, PTPN11, PTPRC, RAB3D, RAB8B, RAPGEFL1, RASGRF1, RBM15, RNF14, RPL27, RRM2B, SACK1A, SAP30L, SAR1B, SERPINB8, SHISA7, SNX9, SRC, SRCIN1, SRF, STX1A, TBXA2R, TCN2, TCP1, TEAD3, TFAP2B, TICRR, TNFAIP3, TNFRSF1B, TOP2A, TP73, TRIM15, TRIM4, TRPC7, TRPM7, VEGFB, WASHC5, YJU2, YWHAH
Column: bt-30-1-98-supple2.xlsx-GO_BP-Unnamed_934

Genes (115): ABCC8, ABCE1, ABHD5, ACSS1, ACVR1, ADGRG1, AIFM1, ALDH7A1, AMIGO1, ANAPC1, ANAPC5, ARHGAP22, ARV1, ATAT1, ATP5MC3, ATP6V1F, BARD1, BCL10, BECN1, BEST2, BICD1, BRCA1, BTG4, BTK, C2, CASP9, CCL28, CD14, CD244, CD86, CDC20, CDK5R2, CDK5RAP2, CEP83, CLDN1, COL21A1, CRIPTO, CUL2, DERL2, EPPIN, FZD4, GMFG, H4C13, INPP5K, KIF20B, KLK7, KSR1, LYZL1, MAP3K5, MINK1, MUL1, MYOD1, MYT1, NCOR1, NDUFB10, NFATC4, NFKB1, NGFR, NLGN4X, NPY5R, NSD2, OPRK1, OPRL1, P2RX6, PARP14, PAX2, PDCL, PDGFD, PDPK1, PIK3CG, PIK3R3, PLA2G4A, PLCE1, PPARD, PPP3R1, PSAP, PTPN12, PTTG1IP, RASAL2, RB1, RIOX1, RNF216, RPL30, RWDD1, SECISBP2, SERPINB9, SERPINF2, SFRP1, SHISA9, SLC44A4, SOCS3, SRF, SRRM4, SSTR5, STC2, STIL, SYT1, TAL1, TBX3, TEF, TFAP4, TLE1, TLR2, TNNI3, TOP2B, TP53, TPBG, TRIAP1, TSR1, UBA3, VEGFC, XCL1, XYLB, ZFHX3, ZNF804A
Column: bt-30-1-98-supple2.xlsx-GO_BP-Unnamed_935

Genes (112): AHI1, AIFM1, ANAPC7, ARHGAP44, ATF3, ATP1B1, ATP5PB, BAX, BCL11B, BRAF, BTK, C3, CARTPT, CCAR1, CCL16, CD19, COX7A2L, CUL1, CX3CL1, CYP26B1, DNAJB14, DUOX2, EGLN1, ERAP1, FZD7, GFPT2, GJA10, GPRASP3, H4C14, HAND2, HMGN3, HTRA1, IL20RB, IL38, IPO4, ITGA8, KBTBD8, KITLG, KNSTRN, KYNU, LGR4, MACROH2A1, MECR, METTL16, MID1IP1, MLST8, MRNIP, MRTFB, MYLK3, MYO6, NAB2, NDUFC1, NFE2, NFKB2, NOX4, NPFF, NR2F2, NRAS, NTN4, NUP107, NUP155, OPRM1, OXA1L, P2RY12, PAX4, PEA15, PENK, PHAX, PHLDB2, PIK3R1, PLA2G5, PPARG, PRKAG2, PTK6, PTPRA, RELN, ROCK1, RPL27A, S1PR2, SELENOT, SEMA5A, SERPINB10, SHH, SLC66A1, SPHK1, SRCIN1, SREBF1, STAR, SUMO1, SUV39H1, SYT3, SYT4, TAS2R3, TCTN1, TEC, TERT, TLE2, TLR3, TMBIM6, TNFSF8, TNNT2, TP53, TPM1, TTC17, USP8, VANGL1, WARS1, WNT3A, WNT5A, ZBTB7B, ZIC1, ZNF219
Column: bt-30-1-98-supple2.xlsx-GO_BP-Unnamed_936

Genes (111): ACP5, ACTG1, ALKBH8, ANKRD53, ARHGEF2, ATF3, ATF4, ATP1B2, AZU1, BRAF, BTRC, C15orf62, CACNG7, CCL17, CD22, CD40, CD47, CNOT8, COL18A1, CPNE1, CRIPTO, DAZ4, DGKD, EVI5, FAM20A, FEZ2, FTO, FZD3, FZD8, GADD45GIP1, GAL, GHRL, GPATCH3, HMGN3, HS3ST4, HSP90B1, HYAL3, IFT122, IFT88, INTS9, ITM2A, KBTBD8, KIDINS220, LATS1, LIME1, MAML3, MED1, MGMT, MKKS, MMP26, MRPL43, MYOD1, NAV2, NDE1, NDUFC2, NEURL1, NFE2L2, NGF, NOX4, NT5E, ORM1, OSM, P2RX1, PAF1, PAX7, PCNT, PDGFB, PEX1, PF4, PIK3R2, PLAU, PRDX1, PSEN1, PTPRE, PYGO2, RAB1A, RAD1, RAX2, RDH11, RNASE7, RNF10, ROCK2, RORA, RPL28, RXFP3, SEMA6A, SERPINI1, SHMT1, SIM1, SNX9, SOCS3, ST3GAL2, STAT1, STK24, TAC1, TAS2R4, TBL1XR1, TF, TFAP2A, TFF2, TFPI, TLE3, TP53, TP53BP1, TP63, TPR, TRADD, UCP1, WNT1, XBP1, YTHDF2
Column: bt-30-1-98-supple2.xlsx-GO_BP-Unnamed_937

Genes (112): ABCG1, ACTN4, ACVR1B, ACVR2A, ADGRB1, ARHGAP11B, ARHGEF2, ATP6V0D1, BAIAP2L2, BCL10, C3, CACNB3, CAMK2A, CAV1, CCL18, CD40LG, CFP, COQ4, CTDSP1, DGAT2, DGCR6, ELOVL1, ESRP1, FASTKD3, FEZ1, FIS1, GLP2R, GOLGA8N, H2BC11, HAND2, HS3ST3B1, IFT80, IL17RC, KIF14, LCMT1, LYZL6, MAGEC2, MAPK8IP1, MICALL2, MIF, MLXIPL, MPHOSPH8, MYOG, NBN, NCBP1, NCOA1, NDUFAF2, NDUFS1, NFKB1, NGFR, NIPSNAP1, NMB, NR2E1, ORM2, OXCT1, P2RX7, PAK1, PARP9, PDC, PDGFRB, PEX6, PFKFB1, PIN1, PLAUR, PODXL2, PPARD, PRC1, PRDM12, PRKAR2B, PSAP, PSEN1, PTPRK, PYGO2, RAB3A, RAB9A, RAD54L, RNF111, RORC, RPL29, SERPINB13, SERPINF1, SHMT2, SIX1, SLC41A3, SOX6, SSTR4, STAT2, STAT3, SUCNR1, SUPT3H, SUV39H2, TACR2, TADA2A, TAS2R16, TEC, TFAP2B, TFPI, TFR2, TGFB1, TLCD3B, TLE4, TLR9, TNN, TP53BP2, TRAF2, TXNL1, UCP2, URI1, VPS28, WDR12, WNT2, XRCC5
Column: bt-30-1-98-supple2.xlsx-GO_BP-Unnamed_938

Genes (113): ACTA1, ADAM17, ADIPOQ, AKIP1, ANGEL2, ARAP3, ARRDC3, ATM, ATP1B3, ATP5MC1, B2M, BCR, CAPN1, CARTPT, CAV2, CCL19, CCT3, CD36, CD4, CD58, CENPT, CNOT9, DDX21, ERRFI1, FEV, FZD5, GNPAT, HAVCR2, HS3ST3A1, IFT52, IL27RA, INHBE, INSIG2, ITSN2, LATS1, LHX4, MCEE, MITF, MIXL1, MKS1, MTERF1, MUC13, MYH14, NAGPA, NCAM1, NCK1, NFKBIA, NHERF1, NKX2-2, NR2E1, OAS2, OSM, OXNAD1, OXT, P2RY1, PA2G4, PAM16, PDE1A, PDE5A, PEX7, PGC, PGF, PKD1, PLD1, PPP1R12A, PPP1R14D, PTK6, RAB4A, RAB8B, RHOU, RIOK2, RIPK1, RND2, RPL23, RPL31, SEMA3F, SERPINE1, SERPINI2, SIGLEC10, SIX3, SLC25A38, SMURF2, SOCS5, SPOUT1, ST3GAL4, STAT3, STAU1, TAF7, TAS2R1, TBC1D23, TBX18, TCF7L2, TEK, TFAP2C, TFRC, THBS1, TMF1, TMUB2, TP73, TRAF3, TRAF6, TRIM15, TRPV4, UCP3, USP38, WDR1, WNT5A, WNT5B, YES1, ZFHX2, ZMIZ1, ZNF821, ZRANB1
Column: bt-30-1-98-supple2.xlsx-GO_BP-Unnamed_939

Genes (116): ACVR1B, AGBL4, AIFM1, ARID1A, ASCL1, ATF1, ATP5IF1, ATP6V1A, ATP6V1H, BCL2, BMERB1, BTG1, C4A, CALR, CASQ2, CAV3, CCL20, CCNB2, CD34, CD63, CD9, CDC14A, CDC42, CFAP44, CMTR2, DERL1, DUSP22, DYNLL1, EDC3, EHMT1, EPCAM, FBXO31, FURIN, HAO2, HAP1, HS3ST2, HSD17B12, INPP5K, IRAK4, KDM4A, KGD4, KREMEN1, LHX2, MAP4K2, MOB2, MPV17L2, NCAPG2, NCK1, NDUFS2, NEK4, NGF, NKX3-1, NME1, NUCLEOLIN, OAS3, OXCT1, OXTR, P2RY6, PAK1, PAK2, PBLD, PDE2A, PEX10, PGF, PIK3C3, PKD2, PKMYT1, PLA2G6, PLAA, PLG, PSMD13, PSMF1, PTK7, PXN, RAB7A, RETN, RPL32, RPRD1B, SCART1, SCGB3A1, SEMA4C, SH3RF1, SIAH1, SKI, SLC35A2, SLC35F6, ST8SIA1, STC1, STIM1, SUCNR1, SUPT20H, TACR1, TAL1, TAS2R9, TESK1, TFAP4, TGFB1, TMOD1, TNF, TNFSF14, TPR, TRAF4, TRAF6, TRIAP1, TRIM15, TRPC5, TRPC6, TRPM4, TSPO, TXNDC12, USP32, WIPF3, WNT4, WNT6, ZAP70, ZNF586
Column: bt-30-1-98-supple2.xlsx-GO_BP-Unnamed_940

Genes (114): A4GNT, AADAT, ABITRAM, ADAM21, ADAMTS9, ADGRV1, ATG5, ATM, ATP5F1B, ATP6V1F, AXIN2, BAD, BAG6, BBS2, BBS4, BCAR3, C3AR1, C4B, CACNA1F, CAMK2A, CBR4, CCL21, CD4, CDKL5, CHST11, CLEC6A, DLG5, EDEM1, F2RL3, FASTKD4, FBH1, FHOD3, FMN2, FTMT, GDPD5, GFRA4, HACD3, HAP1, HS3ST1, INF2, IPO11, LATS1, LPIN3, LRRC7, MAGED1, MAP1LC3A, MBNL3, MLH1, MPC1, MYOCD, MYT1, NAA40, NDN, NDUFS3, NGFR, NKX6-1, NLGN3, NME2, NSD3, OGG1, OR6A2, OXT, P2RX3, PAK3, PDE3A, PEBP1, PEX12, PGLYRP1, PGR, PHB1, PIP, PKDCC, PKHD1, PLEK, PPID, PRKCA, PSMA2, RAF1, REG1A, RMND5B, RNF43, RPL34, RPS19, RPS27L, RTF2, RUNX2, SKIL, SLBP, SMAD3, STIM1, STK26, STK3, TACR3, TAS2R8, TASP1, TBCD, TCF21, TCL1B, TESC, TFCP2, TGFA, THBS1, THY1, TNF, TNFSF10, TNP1, TRIM63, TRPM2, TSC1, TSPO, UNC119, UTRN, WNT7A, ZMYM1
Column: bt-30-1-98-supple2.xlsx-GO_BP-Unnamed_941

Genes (114): ACKR3, ADAM20, APIP, ARHGEF4, ATF3, ATP6V1F, BCL11B, BMP2, C4A, CCL22, CHD8, CHMP5, CHRD, CIAO1, CRIPTO, CTDP1, DNAI2, FBXL15, FBXO38, FGD6, FZD1, GATAD2A, GDF15, HAO2, HOOK3, IFNK, ING4, KCNQ4, KDM2B, KDM8, KLF4, LACRT, LARS1, LDHAL6B, MAP3K9, METTL2B, NDP, NDUFS4, NDUFV1, NKX2-2, NLGN2, NME1, NOS1, NOS1AP, NPFF, NR2F1, NUBPL, NUMBL, NUP37, NUP93, OLR1, ORMDL1, OVOL2, OXTR, P2RX4, PAFAH1B1, PAH, PAK2, PDE3B, PEAK1, PENK, PEX13, PHB1, PKD1, PLA2G1B, PPM1F, PPP1R15B, PPP1R9B, PRKAA1, PSMA1, PSMF1, PTAFR, PXK, RALB, REST, RIPK2, RND2, RPL35A, RPUSD4, S100A7, SARAF, SEMA4C, SEMA5A, SEMA5B, SERPINB9, SERPINF2, SIAH2, SLC9D1, SMAD4, SOCS3, SSH3, STK11, STK4, SYTL4, TAF1, TAS2R7, TCP1, TGFB1, THPO, THY1, TIA1, TNFAIP2, TNMD, TP53, TRAF7, TSC1, TSC2, TSG101, USP2, VDAC1, WIZ, WNT7B, ZDHHC2, ZP3
Column: bt-30-1-98-supple2.xlsx-GO_BP-Unnamed_942

Genes (113): ABCC8, ACVR1B, ADAM18, ARHGEF3, ARRB2, ASPSCR1, ATF4, ATM, ATP5F1B, ATP6V0A1, ATP6V1B1, BBS4, BUB1, C4B, CAMK2B, CAMKK1, CAT, CCDC71, CCL23, CCNB2, CD40, CHD7, CLDN18, CPTP, CRIPT, CRIPTO3, CUZD1, DCXR, DHRS3, EDEM1, ELOC, ENPP1, EVPLL, FOXP2, FRMD7, FZD4, GLP2R, GON4L, GTSE1, LNX1, LRP8, MAP3K10, MCUB, MINK1, MKS1, NDRG4, NDUFA13, NDUFS4, NEDD9, NEK11, NKX6-1, NKX6-2, NLE1, NME2, NOS2, NPVF, NRG2, OPRK1, ORMDL3, OTULIN, P2RX1, P2RX5, PDE4A, PDGFA, PDLIM7, PEX14, PIGR, PLA2G2A, PLAT, PLXNA4, PPM1D, PPP1R15B, PRKCD, PSMA2, PTCH1, PTPN1, PYGO2, RANBP1, RET, RGS9, RMND5A, RNF128, RPL37, RRAGD, S100A8, SEMA6A, SLAMF8, SOCS1, SOCS5, STK10, STMN4, STX4, SYNPO2L, TAS2R13, TCAF1, TFDP1, TGFBR1, TIMP1, TMSB4X, TNFAIP3, TNFRSF6B, TPR, TRIP4, TSC2, TSG101, TWSG1, TYROBP, ULK4, UTP6, VDAC2, WNT11, YTHDF1, ZNF580
Column: bt-30-1-98-supple2.xlsx-GO_BP-Unnamed_943

Genes (114): ACTC1, ACVRL1, AIM2, ATF7IP, ATOH1, ATP5ME, ATP6AP1, BCAT1, BMP2, BMP4, BUB1B, C4BPA, CACNB3, CALR, CAMK2D, CASS4, CC2D1A, CCIN, CCK, CCL24, CD151, COQ10A, CUL4A, DOK5, DTL, EFTUD2, EGFL7, ELOB, ENC1, FADD, FBXL17, FZD6, GAL, GALNT9, GDF3, GLP2R, HDAC11, IFNK, IKBKG, IRS2, MAP3K11, MAP3K14, MLPH, NCK1, NDEL1, NDUFS5, NEFL, NME1, NODAL, NOS3, NOX4, NR2C1, OAZ3, OPRM1, P2RX3, P2RX7, PAK3, PDE4B, PDGFB, PDZD7, PF4, PHEX, PID1, PIK3C3, PLA2G5, PLAU, PLCE1, PPM1A, PRKN, PSMA5, PSTPIP1, PTEN, PTPN2, PUM1, RAB9B, RANBP2, RAPGEF2, RGS2, RNASEH2B, RPL37A, RRAGD, S100A9, S1PR2, SHC1, SHLD2, SLC7A3, SMAD7, SOX13, SPSB2, STK11, STK24, STXBP3, TAS2R10, TFDP2, TGFBR2, TIMP2, TMEM203, TNNT1, TPT1, TRMT10C, TSG101, TSHR, TTK, TUG1, TWF1, UBE2B, USP8, VAMP7, VCY, VDAC3, VSIR, WNT2B, ZMAT5, ZNF830
Column: bt-30-1-98-supple2.xlsx-GO_BP-Unnamed_944

Genes (111): ABCC8, ABCG2, ACVR2B, AKAP4, ANAPC11, APH1A, ATG13, ATP5MC2, ATP6V1B2, BCOR, BEST1, BID, BTBD10, C4BPB, C5, CAMK2B, CBL, CCAR1, CD177, CD28, CD40, CD40LG, CLDN1, CNOT3, COPZ2, CPAP, CPLANE1, DDIT4, DEFA1B, DERL1, DHX34, DOCK8, EBAG9, FZD5, FZD7, GLRX5, GRHL2, HECTD3, IFIH1, IFITM1, KCMF1, KMT2A, LATS1, LEF1, LY6G6D, MAG, MAP2K1, MAP4K4, MCMBP, MPPE1, NAV2, NCOA5, NDEL1, NDUFS6, NEK1, NEUROD1, NME2, NOS1, NUCLEOLIN, OGT, ORM1, P2RX4, P2RY1, PARP16, PAWR, PAX6, PDGFRA, PF4V1, PFN2, PIK3CA, PKDCC, PLAUR, PML, PPP1CC, PPP1R15B, PRDX1, PREX1, PTGDR, RAD9A, RANGAP1, RIT2, RPL23, RPL38, RUBCN, S100A11, SDHAF2, SDR42E1, SEMA5A, SHH, SLAMF8, SLC35A5, SLIT2, SYT1, TAS2R14, TBX19, TEK, TFE3, TGM2, TIMP3, TMBIM6, TNFRSF18, TNNT2, TRAF6, TRAT1, TRPC1, TUBA4A, UBE2D3, WNT9B, XCL2, YBX3, ZC3H8
Column: bt-30-1-98-supple2.xlsx-GO_BP-Unnamed_945

Genes (114): ACVR1B, ADGRB2, AK3, ANXA8L1, ARSB, ATP5PF, ATP6V0C, ATP7A, BCL6, BMF, BMP5, C5, CARTPT, CBLB, CCL25, CD40LG, CD74, CD83, CDK5RAP2, CDT1, CHCHD3, CNOT9, CPZ, ECSCR, EIF2AK3, F11R, FEZF2, GNPTAB, GSTO1, H2BC12, HOPX, IL23A, ITM2C, LONP1, MADCAM1, MAP2K2, MAP3K13, MAPKAPK3, MICAL1, MMP9, MZB1, NAA60, NDN, NDUFS8, NEK2, NEUROD2, NODAL, NOS3, NOTCH1, ODAM, ORM2, P2RX5, P2RY6, PAK1, PBX3, PDE4D, PDPK1, PDZD11, PFKFB1, PIK3CB, PLCL1, PLG, POF1B, PPP1CA, PRKCI, PROK1, PSMA3, PSMB1, PTGFR, RAB33B, RAD17, RAP1A, RC3H2, RECQL4, RGS8, RPL39, S100A12, SGPL1, SLC38A4, SLIT2, SLURP1, SNX6, STMN3, SYK, SYT4, TAC1, TEK, TERF1, TERT, TFR2, THBS4, TIMP4, TM9SF4, TNFRSF10D, TNFSF4, TNNT3, TRPA1, TRPC3, TRPS1, TRPV1, TUBG1, TUT7, TXNL1, UBE2L3, ULK2, USP14, USP30, USP46, UTP11, WNK4, WT1, ZC3HC1, ZFYVE28, ZNF830
Column: bt-30-1-98-supple2.xlsx-GO_BP-Unnamed_946

Genes (114): ADAM17, ADAM9, AGXT2, ANO1, ASAH2B, ATP5F1C, ATP6V0D1, ATP6V1C1, AZIN1, BMP5, BRK1, CASTOR2, CAV1, CCN3, CD34, CD44, CDON, CEP85, CLN6, CNOT3, COLEC11, CRTAC1, CYB5R2, DCLK1, DDX39B, DIAPH3, DOCK5, EIF2S2, FASTKD1, FTMT, GID8, GPR84, HERPUD1, IER3IP1, IER5, IL20, IMPG2, ISG15, JCAD, KL, LOXL3, MAP1B, MAP3K21, MAP4K4, MFRP, MKKS, MNAT1, MUC5B, MYADM, NDP, NDUFV2, NECAB2, NEK3, NEUROG1, NMI, NOS1, NT5C3A, OLFM2, OPN1MW2, OSM, P2RX7, PCGF1, PDE6A, PEBP1, PELI1, PFKFB2, PHYH, PIK3CD, PIPOX, PKD2L1, PPM1A, PRKCB, PSMA4, PTGIS, PTPN3, RAB13, RAD21, RAP1GAP, RPL41, S100A13, SEMA4A, SERPINF2, SETD6, SF3A2, SIRT7, SLC22A6, SLK, SMC3, SPAG9, SPOCK3, TACR1, TBC1D5, TBX1, TCIM, TDRD1, TERF2, TFAP2B, TGFB1, TGIF2, THY1, TLE4, TLR4, TNFRSF10B, TPM1, TRIM5, TRPC4, TSG101, TWIST1, UBE2N, UNK, XBP1, XCL1, YWHAE, ZFYVE1
Column: bt-30-1-98-supple2.xlsx-GO_BP-Unnamed_947

Paper: PMC8724844 (part 124 of 138)
